Paper: PMC5264041
Source: Rummagene, which extracts columns of genes from supplementary tables. Genes are given as human symbols even where the study used another organism, and not in the table's order.

Column: jcav08p0065.nxml--Notch1_target_genes
Caption: Notch2 target genes associated with cancer pathway are TPM**3**  List and expression level of Notch2 target genes in cancer pathwayTPM3NF-κB IANF-κB 1CDKN1AGSK3BGNAQBAXMDM2PGFFOXO1RASGRP2FN1GNG3
Genes (9): PDGFB, PTCH1, MYC, RUNX1T1, CDKN1A, MET, GNB3, FGFR2, CCDC6

Column: jcav08p0065.nxml--Notch2_target_genes
Caption: Notch2 target genes associated with cancer pathway are TPM**3**  List and expression level of Notch2 target genes in cancer pathwayTPM3NF-κB IANF-κB 1CDKN1AGSK3BGNAQBAXMDM2PGFFOXO1RASGRP2FN1GNG3
Genes (11): FN1, GNG3, PGF, MDM2, TPM3, GNAQ, FOXO1, GSK3B, BAX, CDKN1A, RASGRP2
